Paper: PMC3600673
Gene lists read by software from the paper's tables and supplementary files (Rummagene). Names were converted to human gene symbols, whatever the organism studied; row order is not kept.

Column: 1756-0500-6-93.nxml--Gene_namea; 1756-0500-6-93.pdf-2-eGene_name_a
Caption: to L. decemlineata transcriptome using the TBLASTN program with a permissive E-value cutoff of **1**  A list of primers of 9 candidate house-keeping genes for RT-PCRACT1ACT2ARF1ARF4EF1αRP4RP18TBP1TBP2
Genes (7): ARF1, ARF4, CCL4, PRPF3, RHO, TBPL2, TRAF3IP2
